Paper: PMC6221165
Source: Rummagene, which extracts columns of genes from supplementary tables. Genes are given as human symbols even where the study used another organism, and not in the table's order.

Column: BIT-115-2807-s001.docx-1-Antibody
Caption: Supporting information  Click here for additional data file
Genes (6): CYP1A2, SLC10A2, CDH1, TJP1, HNF1B, HNF4A
